Paper: PMC11316225
Source: Rummagene, which extracts columns of genes from supplementary tables. Genes are given as human symbols even where the study used another organism, and not in the table's order.

Column: pgae319_supplementary_data.pdf-2-Unnamed_0
Genes (7): CHCHD2, SPG11, CTRL, SETX, CTNNBL1, SOD1, ALS2
